Paper: PMC11087059
Source: Rummagene, which extracts columns of genes from supplementary tables. Genes are given as human symbols even where the study used another organism, and not in the table's order.

Column: NIHMS1989104-supplement-1.docx-1-Nearest_Gene
Genes (13): IRF2BPL, LRRC4C, CTNNA3, MMS22L, TLE4, SULT1A2, SLC39A8, CNRIP1, FOXP1, MAD1L1, MTMR2, CHCHD3, MST1R
